Gene lists read by software from the paper's tables and supplementary files (Rummagene). Names were converted to human gene symbols, whatever the organism studied; row order is not kept.

Genes (1284): RCN1, EPHB2, OPTN, ASF1B, ITGBL1, EEF1A2, ALDH3A2, MAGEA3, CFHR3, CD300LD, CYTH3, TUBG1, C1QA, WDR18, SLC45A2, CLEC18C, COMMD2, WIPF2, PDGFA, IRX3, TFR2, MMP13, RILPL2, SCN10A, YJU2, PSIP1, ITPRID1, PPCDC, UBE3A, MT1F, ZDHHC15, SLC35H1, C9orf43, GHRH, POLR2I, C1QL2, HCN4, LMF2, IQCF2, C1orf94, RABAC1, IQSEC2, SART3, ALKBH1, KDR, EGFL8, PSMB1, CDK18, VPS11, DPAGT1, ALPK3, EMP1, ANKS4B, EMC8, SNX15, STAMBPL1, SCGB2A1, XKR3, BCL2L1, WDR33, SFPQ, KAT6B, VPS29, ZNF256, ABCG1, WDR83OS, FAM131C, KLK3, TG, RCE1, C1orf50, SNAPC2, BTNL9, GOLGA2, SERP1, TENT4A, CYP26C1, KLHL11, SDF2L1, CAPZB, ATAD3B, CER1, ATOX1, HP1BP3, DPYD, ING2, TRIT1, DIABLO, TUBA3D, NT5M, GNB2, TSR2, RGSL1, MYLIP, LCE4A, LNP1, RRAS2, FCGR2A, RCN2, DCAF13, MDM4, BAZ1A, SPDYE2B, TMED10, CXCL17, EDA, KDM6A, ANKS1A, CENPC, SUMF1, POP5, OR9Q1, MYLK4, VIL1, EFEMP1, VPS26A, DBF4, GPR143, CHRM1, PAPPA2, ZNF17, SPAG17, SACK1G, SETD7, ZNF446, BRDT, GALNT18, FAM221B, PCARE, MRPS34, RBFOX2, SYNCRIP, MMP28, TSPAN17, ATP6V1G2, PRKG2, CACNG3, G3BP2, NEK7, ELOVL5, TMCO6, SH3D19, SCRN3, OSR1, ZNF674, TMEM174, GPCPD1, CENPH, KIF4A, CLUH, ZBTB5, ASAP3, KRTAP12-1, SLC4A2, PTCD2, GLI3, RPS19BP1, ETS1, PSMD8, FNDC8, EML2, AQP2, PRAG1, CTAGE4, OR13C4, TAAR9, COQ8A, GLTP, SLC39A3, DIS3L2, UNC13C, RHBDF1, MSC, XPOT, SFR1, FCHO2, PROKR1, SCP2D1, ZDHHC5, PRRT4, IGSF8, TSHZ1, CYTIP, OR1N1, SNRPD1, ABCG4, KRTAP12-3, PCDHB5, FURIN, LYZL4, PI4K2B, ADARB2, DMPK, TAF6L, ACAD8, PSMA6, CARMIL2, UBE2W, MBD6, SERPINB13, EFCAB7, SYBU, CETN3, YIF1B, GLUD2, CAVIN3, KLHDC7B, EPC2, GRK7, KCNJ4, OR2T35, BCKDHB, TMUB2, FRMD1, L3HYPDH, PRPF19, ORC4, MR1, BCL2L15, SNX5, IFNL4, GPN1, PHC1, SAV1, PRCP, FAM3C, CPO, TP53RK, SPIN4, CTNNBL1, ATG4D, GAST, BARHL2, ASB15, SMARCB1, DUT, TEX14, GPR27, SLCO1B3, DRG2, PPP1R12B, ZNF358, PRPSAP1, ZIC5, OR2G2, GNL3L, PDZD2, DMXL2, C1QTNF3, SPATS2, ZNF615, MAPK4, WBP1L, KLHDC1, ELP3, KLK15, LSM6, PRLR, TRHR, TTPAL, COL18A1, SLC2A6, ZNF425, CALML3, RASAL3, ANTKMT, SACK1B, EVL, SLC19A3, THAP1, ZNF75A, ZNF610, P2RY13, SEZ6, RNFT2, C1QTNF1, PPP2R3B, FAM241B, EIF3J, ZNF584, XPO5, UPP2, ZNF778, PHAX, DACH2, GDNF, GTF3C4, CEP290, ZNF415, PGBD2, WDR5B, SNN, CCDC17, MANSC1, VPS18, VPS72, HAPLN2, GFRA4, HMMR, SNRPA1, KCNJ11, FGFBP1, RNF130, KLHL36, PLEC, GHSR, PLBD1, MMP7, EZH1, F7, C4orf51, NKIRAS2, GLIS3, ZFPM1, OR51S1, GABRR2, TSR3, MED6, HP, SEC61G, RPL39, C10orf67, OSBPL9, SCGB1A1, RPL8, EFCAB5, TMEM116, MAP4K5, VAT1, PHF20, TRIP10, RCAN3, TRAPPC8, ARF6, C5AR1, TNIP2, MMP16, ZNG1A, SKA3, FAM9A, OR51B5, BBS9, POLQ, BAHCC1, RRH, GBA2, UBE2D2, CDK11A, PSMD9, RBM19, RSPH6A, IQCE, TMC8, FGL1, AIF1L, CHMP6, TBC1D3F, TUBA1B, IGDCC3, MINAR1, ELOB, TMEM156, RRP9, CEP41, ZNF805, SYNE2, MCM10, FBXO17, HYAL2, ABRA, EGFL6, RAB3GAP2, MORC4, MTCP1, SNRNP35, ZNF555, TRIM63, CHKA, CDH3, DNAJB5, TFG, SLC15A2, SNX30, NT5DC2, PTPRZ1, LRRC42, CCDC144A, POLE2, CLEC18A, PCSK5, GMIP, SRP9, PARK7, EPAS1, WDR53, COCH, TOR1AIP1, PNMA3, TSTD1, PHACTR1, LNX1, MSH6, KRABD2, SHOX2, ZSWIM8, ARID3B, RHOJ, NKAP, TXNRD3, OSBPL10, RETREG3, POLR3F, ZFAND2B, SMIM11, RBPMS, CDC20, TRIB1, ZNF682, AARS1, SNPH, SRSF1, FMNL2, TP53TG5, LCT, SYAP1, TUBGCP3, BHMT, ALG6, OR5A2, TNC, COL28A1, KAT5, PLK4, SLFN5, KRT2, HDX, PRPF4, TIMM23, WDFY2, ATP13A2, ZNHIT2, PLEKHB1, GRB2, DSP, SNRPF, IGFL2, IGSF10, EIF4E2, OR4C15, ANKFN1, REDIC1, HNRNPH3, UTS2, GRIN1, DNAJC27, ZNF703, TOMM20, THYN1, DNAJC16, TXNDC15, TGIF2, SACK1E, ZDHHC19, MAD2L1, SPCS2, TTC31, KLHL34, DAAM2, PRKAR1B, PPP1R16A, PIGW, GAMT, ARRDC5, SHISAL1, IFFO2, CPE, FLI1, ZNF19, TMED5, GAREM1, KRT35, SLC28A2, DISP3, GMDS, LRRC8E, GJB1, DYSF, SNX29, SYT2, MAPKAP1, WHRN, BRCA2, ANKRD45, KRTAP20-3, DNAH1, EIF4ENIF1, CCL21, MRPL48, SERF2, ADAMTS5, KCNA10, EIF3A, POU5F2, RASL10A, ZNF771, TMEM119, FBXL19, DNAJC11, CNTN1, SUV39H1, ZP2, GNB4, CHRNA10, DHX29, HLA-DQA2, ZNF34, CWC22, KRT8, SNTA1, POLD2, EXOSC3, ZNHIT3, DAD1, GNAL, ABCC11, KCNS1, CREB3L3, DDX46, ASB13, MCOLN1, NUS1, CHST9, DNAJB8, LRRC72, GRM3, PRMT2IP, FRY, AKAP11, BIRC7, RALGAPA2, ITGAE, RHOBTB2, MED15, CCDC179, TMCC2, ZSCAN23, RIMBP3, THEM4, FUT4, P3H3, CDX1, ADIPOQ, TET3, CDK16, TRIM2, TMEM41A, GBP1, GGT6, DPYS, HPN, UNC5A, PWP2, SEC61A2, SMCHD1, ORC3, NEDD8-MDP1, BLOC1S6, TEKT1, MICALL2, PSME4, OR4C16, MSANTD3-TMEFF1, HCLS1, MGMT, PLCZ1, WFDC1, CNBD2, TNPO3, C18orf54, NARS1, H3C8, GPR35, MYOF, PCGF5, U2AF1, RASA2, SSX2, SP6, IKZF2, GOLGB1, PYURF, COL20A1, KRTAP9-2, NCOA7, CGAS, NDUFAF4, PARN, MAGEB2, SAE1, CAMK2D, NPL, MAPK10, VWC2, KIF1B, MAGEL2, GIP, TCERG1, TRIML1, SUFU, DYTN, SPC24, HERC3, MPZL2, CHUK, KDM6B, CACNA1D, LRRC3C, CPLANE1, RBP4, YEATS4, HERC5, PAX8, CLASRP, TEF, GSPT2, ARHGAP20, OR52N1, TTLL4, MIF, ZBTB41, H1-10, MT2A, DYRK1A, AP1M2, GOLGA8O, MRPS9, HNRNPK, SLC35D1, ZNF561, SAMD9L, CNOT2, PPME1, IARS1, GTPBP10, CCDC169-SOHLH2, H4C14, PGLYRP2, SLC36A1, GSS, COLGALT2, EIF3D, P4HA3, ATF4, NSUN6, ZFHX4, MECOM, GABRQ, SSX2B, CDC23, SPANXN1, KRABD3, TCF23, NLE1, IGHMBP2, CKAP5, RTL10, ELOVL4, GPR142, PTPN14, EIF3M, MCM3AP, SPDYE2, GGT5, HAUS8, TOGARAM2, KCNJ3, FSAF1, ATG12, RPL23, RAVER2, TMEM87A, MICU1, VSIG10L, HEXIM2, CTTNBP2NL, PRELID3B, JADE1, SMIM17, CLN3, USP48, RTF2, PALMD, IFT172, DHX37, DNAAF2, SLC60A1, RELB, C9orf40, SAP30L, KRT73, GMPR, UBE2J2, PPP1R12A, KLHL33, MDGA1, OR2S2, DOC2A, FARSB, MYBPH, TACO1, STT3B, RPA2, KRTAP1-1, MACF1, KRT39, FZD9, KCNA7, CA11, KLHL3, HSDL2, ERCC4, RSL1D1, PARP10, UPK2, RARG, OXGR1, FBF1, MPND, PGM5, RPL23A, PPEF1, FAM86B1, OR4K17, ACSBG1, OTX2, SLC25A5, OR2Z1, TENT5A, SON, MRPL37, GRK3, DTNBP1, CTSA, EPHX4, BCAP29, POC1B, HERC2, KIAA0408, SSBP3, ZFP36, SOST, BATF, ARL14, CFAP206, RALGAPA1, ZNF385B, ISCA2, DEDD, AMOTL2, HTR2B, NLRP1, SLC7A2, SLC22A2, CIBAR1, ADGRL2, MYOZ1, TPM2, SLC37A2, DCXR, KLRG1, NOC2L, GOLGA6L4, FNDC9, SIRPB2, SAMD10, DOCK11, SLC25A30, ADAMTS13, NECTIN1, COBL, CCDC24, TOPBP1, TUBGCP4, RPS12, CTSK, CDC25A, OR1C1, RASSF4, ASB1, S100A11, RAP1GDS1, DNAJA3, KNL1, SEC22C, GNG8, IREB2, LYVE1, GARIN2, OR5J2, ATP5ME, VIRMA, HADHB, RPL28, BICD1, CMC4, PGAP2, ZNF503, TOR4A, WBP4, CPSF6, NLRC4, FLYWCH1, ABHD4, CARD8, RAP1B, ZNF608, DNTTIP2, TMEM161B, GRP, RPL41, MDFI, CDC34, CCNA2, ANAPC11, TNFRSF1B, CLDN2, ZNF75D, KIF22, PMS1, NUP54, SCHIP1, ZMIZ1, PHYHD1, LHCGR, NLRP9, COX19, NUFIP2, FZD8, C12orf60, NR2C2AP, GCM1, POU2AF3, ALG8, HSPBP1, QSOX2, ST3GAL6, PTPRCAP, PTGR1, CNPPD1, CCDC7, PRKAB1, CACNA2D1, SLC25A26, RBSN, ZNF573, ZNF440, RELL1, BUD31, SLC30A5, SLC2A3, FANCM, NUP43, TLCD3A, PPM1H, SEC23IP, DLG2, LCNL1, NEMP1, DDA1, CALML4, ANAPC5, NUB1, ZNF837, GALM, SOX7, PSMB3, ADPRS, SRGAP1, SOWAHA, SLC39A7, NR1D1, TEX47, KCNT2, GJB6, GSKIP, ATXN2, MGST2, GUCA1B, APLN, SOX21, TRPC4, OR5T1, CTDP1, OR7A10, ARFGAP2, PABPN1, MAGEA8, CABLES2, SIRT6, ST20-MTHFS, XAGE1B, VSIG1, AMPD2, SPATA9, TFDP2, UBE2N, ATP6V0C, MTTP, HECA, RPS20, SGCB, ASCC1, CA9, TMEM215, MINDY2, ZNF416, SSTR3, CFAP20, MGLL, MDH1B, PELI1, CCDC59, FXYD1, ACTL7B, AEN, DSTN, COPS5, ARHGAP33, UNC45B, IL4, ACVR2B, PRPF8, KBTBD7, GRIK5, NUDT3, CNIH1, SUGT1, RPL37A, ARMC10, SIX1, LSS, PDPN, NR3C1, CD40, SS18L2, SUN3, CD55, RRM1, ELP5, PRAMEF22, IL12RB2, CT47B1, EXOC5, ST6GALNAC4, MGAT4A, GRID2, NR1H3, E2F3, PARPBP, CLEC7A, HAUS3, EIF2S2, NIFK, CRY2, XAGE1A, FXR1, LAMB3, TIGD3, KIFBP, DAPK1, DDX24, BUD23, MTPAP, ANKRD33, XRN1, MTF2, TMEM154, PSMG1, THAP2, CCNP, CRK, BRD3, CLPX, ATP5F1B, TCL1A, SF1, KLK9, AUNIP, GTF3C1, LY86, CXCL16, ACY1, SPDYE5, RNF145, BRINP2, GOLPH3L, TMEM42, OR6C68, DEFB134, NPIPA5, IARS2, OR2L2, MAVS, DOCK6, FAM168B, NR1I3, SLC22A23, SPIRE2, ADAT3, RNF24, C11orf24, TAF2, FGF23, PYGM, COMTD1, HK3, RGMA, RPL38, ACTR10, ZNF419, LGALS8, KNCN, GNG12, FBLN5, ANKRD39, TMX1, H4C15, PSMG4, WASHC1, ANG, ZNF398, RAB19, RPS16, MCRIP1, CRYM, FOXN2, MRPL22, LINS1, TXNDC16, DNM2, UBA52, DZANK1, KCTD4, DNTTIP1, EMC6, MUS81, SNRPG, AKT1, CAMK1, DNAJA1, ALG2, NQO1, GSX2, ZNF23, NAPB, TAF3, URB1, TMEM164, SLC5A10, FAM216B, KDM5B, IGSF23, ARHGAP5, TESC, PPP1CA, PPP1R26, PTGES, FIBP, DCPH1, TPR, TMEM225, ERO1A, DOK4, DMRT1, HINT3, RIMKLA, NTPCR, BCL2L2-PABPN1, FAM156A, TOP2A, NAA35, PGAM5, COA5, FDXACB1, CCT6A, GK, RPL12, RAB33A, TMEM102, RAG2, MELK, CDC45, OR2T4, EXOC8, ANKRD61, RAB11FIP4, CFAP119, PPP1CB, LPA, RPS3A, ZNF85, OBI1, PCNA, ANKRD53, NCAM1, SLC37A3, NWD1, TNFRSF4, TAF1C, CCDC85A, PHC3, PGAP1, CTU1, CCDC150, NICOL1, RPS19, PFKFB1, TLL1, SLC35A2, ACTG1, CXCR5, SMU1, TMEM266, GINS3, BRD7, PROC, ZDHHC1, UNC79, RASSF6, TSLIG3A, MS4A13, CLEC18B, CCNB3, TNFSF8, OR8H3, TUB, RGS14, C1orf21, DKC1, WDR72, WNT2, PHKG2, ANKRD26, ZNF626, WDR74, NUP50, KRT6C, REXO2, RPF2, SFT2D3, SDHC, IBA57, MLF2, RAD23A, HS1BP3, DCDC2B, EDEM3, OR51V1, IFT56, BLZF1, KCTD2, NKX3-2, NEBL, TRIM71, UEVLD, RPS29, SLC25A14, TMEM126A, PYCARD, CDK2, ARHGAP19, SPATA2L, NOSTRIN, LCORL, TMEM151A, CETN1, SARS2, DNAJC22, PDPK1, SPATA19, NEK1, DGKE, FBXW9, VPS4B, SNX2, MAP2K6, AADACL4, C7, RICTOR, DYNLT3, ACYP1, ZNF777, AVPR2, ATP1B3, KRT79, ZNF559, ADA, SLC6A20, FBLN1, SCML2, STKLD1, DNAJB11, DMTN, CAMKV, CD1D, MNX1, HOXD10, GSK3A, GNB5, LHX4, PLA2G4C, IMPA2, PRPS1L1, OR8B8, KPRP, AGA, EIF1AX, TFAP2E, SHISA3, H3C12, PM20D1, RNF212, MAN1B1, RBM14, PSKH1, MYH4, ATP6V1G3, SUN2, EIF4B, TCP1, COPS2, PTEN, NOP14, IFNLR1, CMBL, ADRA2B, L3MBTL2, SETDB2, CEBPB, ATP5PD, FUT3, DLG1, CRNKL1, LGI4, POLR2D, TRHDE, SRSF6, PSMB6, MGST3, SLC10A7, RPP21, ATP1A1, DRC4, KCTD9, TMEM143, SYT9, RMP64, PPP2R1B, TRAF2, MTR, KIFC2, IPO7, TDRD10, RPL34, OR8J3, RHOU, CCDC63, SPATA22, DPEP2, ZNF831, MICU2, SV2C, CYFIP1, FOSB, RHPN2, MXD3, AREL1, FIP1L1, IL7R, TPBGL, PHYKPL, KLF2, SLC26A11, PEX5
Column: MOL2-15-487-s002.xlsx-ST2-Supplementary_Table_2_The_beta_score_from_MAGeCK-VISPR_program_for_highly_variable_genes_used_in_k-means_clustering
Caption: (sgNTC). The sgRNA sequence referred to the human GeCKO lentiviral pooled library sequence (Table **S1**)  Table S1. The sgRNA sequence for target gene validation. Table S2. The beta score from MAGeCK‐VISPR program for highly variable genes used in k‐means clustering. Table S3. List of 1945 genes with differentially expressed sgRNAs at day 14. Table S4. The MAGeck‐VISPR and EdgR analysis showed a subset of 81 genes. Table S5. The druggable candidate genes and related inhibitors  Click here for additional data file

Genes (1853): OR6C2, TSPAN12, GMIP, CLUL1, MMGT1, PNO1, KCNG1, ZNF287, OSER1, MAP3K14, NANOG, EMC8, MAOB, AKAP10, CNGA3, ARHGEF12, ZNF283, DAW1, SPAG5, DNAJC27, NKIRAS2, WDR13, ABHD12, IL3RA, L1CAM, APCDD1, VPS29, MOGS, NEK7, OPN1SW, ZNF337, TRMT2B, RNF43, FAM178B, SPAG16, ASB15, CDX1, APH1A, MRPS25, ZBTB26, ALG6, EIF3CL, MAL, PUDP, GAS2L3, ZNF493, CDRT15L2, ANKRD13A, FOLR2, TXK, PGBD4, COL4A5, OR2D3, TM4SF19, SGSM2, DIMT1, LFNG, ESF1, BPIFB2, SPAG7, CCDC149, CEACAM7, WNT3, ATG7, TRAPPC8, TM4SF18, OR6K3, TCP11L2, SEC14L5, GOT1L1, MAP7, AXIN2, SPPL2A, PRKAB1, AAGAB, MPC1L, GMDS, HRH1, CBR3, SMARCA1, LYZL6, MED10, UBLCP1, GP1BB, OR6C1, PELI1, VCL, TERF1, FSCN3, TRUB1, ZNF391, NDUFS5, HPGD, TRAPPC1, ADSS1, EML4, SAMD10, IFIT3, CNTNAP4, UHRF1, ZMAT3, GUCY1A1, UBE2J2, THAP11, BMS1, SYNJ2, PDE6H, SCT, DRG1, KRTAP17-1, DIABLO, ASF1B, MTTP, INSIG2, IL2RB, FSD2, FBLN5, EXOSC8, ANGPTL3, OR2T3, FGF23, SIAH1, PIGS, BHMT, PEX14, ID2, RNGTT, SAXO4, ERCC8, RANGRF, CAMK1G, KIAA1549L, PNRC2, ERMP1, OR4Q3, OR5I1, PSMC2, APOH, ENTHD1, KRTAP5-2, WIPI1, AFG2A, ESCO2, CIMAP1A, WDR73, BSG, STH, EDC3, MYO3A, ACO1, ZNF429, ELP6, AASDH, DPM1, LGALS9B, TASP1, HOXD10, PMFBP1, REP15, AFM, GGT6, HEBP2, H4C8, SYTL3, TIGD3, PLA2R1, TSLIG3A, SFMBT2, NPC2, SMURF1, MACF1, SS18, AKR1B15, DHX33, PPP1R11, DHX58, TRIM60, EGFLAM, CEP295, CTSC, NKX2-3, PNPLA8, IER5L, IL1RN, UBE2G1, IL17RA, STEAP2, NAB1, MCM2, ZNF674, TNFRSF17, PSD4, GIT1, ANKRD22, DYTN, THAP6, PALMD, ENTPD6, CD70, CACNB3, USP16, LSM5, ZNF226, OGFR, KLHDC2, REM2, SIK2, EEF1G, STK35, C2CD2, BNC1, EIF6, ZNF213, CTSL, TLR2, SLC9A7, C10orf88, GTPBP6, VPS35, ONECUT2, PSMC1, CLDN25, NAALADL2, MTHFD2, RGS6, SACK1G, PPP2R3C, GBGT1, IL1B, SPRY3, OR13C9, NYAP2, EGFL8, SYP, ARHGEF6, PPIL4, TTC36, ANP32A, PRLR, POT1, CDH8, PPP1CB, SDR39U1, ACTRT1, LMBRD2, FAM9A, OR1L6, AOC1, RHEX, RPS23, GNRHR, INTS8, TBC1D19, NPY2R, ZNF79, PRRX1, KDM5B, COMMD10, CEMIP2, LGALS16, MON1B, RAB5A, CEP128, DENND5B, HBP1, CLEC9A, SOCS4, ZNF862, GPR61, LAMP3, OR10A4, TMEM177, PIK3C2A, ZFHX4, RASAL1, PEX2, PPCDC, DCXR, CEP15, GGTLC2, FOSL1, KRTAP16-1, DCTN4, ZNRD2, LRRK2, OR8B4, SPATA24, KRT83, TTL, KTN1, RAPGEF4, TUBA3C, OPLAH, ALX1, NEDD4L, TNNT3, SSU72, IQCK, MST1, SCAMP4, DNAJC16, SWAP70, ZNF727, ATP6V0A2, DVL1, DGKI, TBX3, ZFPL1, ZNF737, PAMR1, DNASE1L3, ARL11, OR52I1, HSPA6, MRPS30, FABP3, EIF3C, IFNLR1, CARD9, FOXO3, PEDS1-UBE2V1, GLRX3, DNAI4, PLPPR1, ADPRHL1, BDH1, ADRA2B, ITGAE, SAA2-SAA4, OTUB1, DYRK4, CORO1A, LRCH2, KCNJ1, LRRC4, TCTN1, PRPS1L1, ZDHHC3, CYB5R4, SULT1B1, IL26, CHCHD4, SUMO4, SDF2L1, DMXL2, EFCAB13, PTPN9, PHACTR2, MDFI, LRP2, ZNF311, CCNO, CTSK, SMIM7, AGAP6, LRIG3, CTBS, HCAR2, ZFAND1, SEPTIN7, LMAN2L, PTGDR, SAR1B, PCBP1, DGCR6, PTDSS2, SV2C, STIL, NRBP2, MACROH2A1, VLDLR, F2RL2, TUBG1, SLC25A19, COMMD2, RIOK2, KIAA0319L, OR2T33, MRPL55, CFAP46, ABCF2, TSHB, KCNJ4, MEX3C, IL10RB, BBS9, PSMC4, OR6C68, KIF26A, CLIC1, ARAP1, PIERCE1, IPO5, ATP11C, SGIP1, CFAP91, L3MBTL4, QTGAL, SSC4D, AIF1L, BLVRA, AGBL3, ATG3, OR6N1, GGACT, MSANTD3-TMEFF1, TNFSF8, TAS2R1, FBXO42, TREML1, PDGFRL, NPC1L1, KIDINS220, NSMCE1, SAP30L, VWC2L, LSM4, TMEM102, NCKAP5, TRIM50, CD1A, TM9SF4, CFAP418, GJA5, CLP1, PPARD, SETD1A, ZBTB8A, EXOC6B, ARL16, DHX40, PGRMC2, CALCOCO1, CADM2, FZD3, OTUD7B, TICAM1, ARR3, MDM4, CHRNB2, SLC60A1, NAP1L3, GOLGA7B, PRKD1, MAPK4, DNMT1, CNBD2, NGFR, RPS24, AKAP3, YBX2, SPRYD7, CUL3, LRP12, CCNI, BIRC7, TCEA3, ABCD1, COX7A2L, HERC6, ZNF236, NAA30, SLC39A4, HMGB2, ADGRL2, MYEF2, POMZP3, POLR1E, SCNN1A, CABP5, TREH, ZNF431, PLPBP, ALDH3A1, TUBA3D, CCN4, OR6C4, RNF6, CEACAM21, SLC7A11, CDC42BPG, SLC16A5, GRIK4, TRIM69, CLSTN1, UBE2H, RXYLT1, TIMM17A, ASB17, UFSP2, ACAN, PADI2, CD244, MCHR2, C1GALT1, NUP43, FUT9, SPRTN, NDUFA8, STRADA, SMCO1, HVCN1, METTL25, EPCAM, GALM, SAP30BP, SLC32A1, WNT5B, KRT35, ARHGAP42, MROH8, KMT2A, ZNF626, CSN1S1, ZSCAN4, PTGIS, S100A1, OR56B1, ALOX12, CSMD2, DAPL1, LDLRAD3, SULT4A1, PIK3R5, PPP3R2, PMCH, HTR5A, PGAP3, TTC3, ZNF608, MBNL3, MALT1, FBXO33, PRR9, DEFB119, POLR1B, ADCY5, ALDH3B2, ZSCAN31, HK3, PIGC, SLC37A1, ERO1B, ACSL4, AGPAT2, CHSY1, CLIC3, LY6G5B, ZNF689, HLA-DRA, ATP1A2, UGT2B17, CHRM1, HCFC2, OR51V1, SYNRG, EIF2AK3, GADD45B, NT5C3A, SLC39A3, ZNF277, GRIN2A, WDR49, GSPT2, VCPKMT, TFAP2D, GGH, C19orf44, ACAD8, EEF1D, BRMS1L, BUB1, TAAR1, SPMIP7, KPNA6, ERP44, SP4, CNR2, KLHL42, FAM184A, L3MBTL3, TSHZ1, DENND1B, ZNF782, MFSD12, TOMM22, AKAP8L, ANKRD30A, MPP1, GALNT7, CYP2J2, ETAA1, GLS, SMCR8, COQ9, PRSS35, GJB3, HMGXB3, TM6SF1, GRIN2B, SYN2, CORO6, NHS, KEAP1, HNRNPUL1, MDN1, RASIP1, NHEJ1, GCK, ANP32E, PSMB6, RCE1, LRRTM2, CDKN1C, NDUFA5, ZNF200, MATCAP2, TNFRSF4, CYBC1, BBS10, ZNF185, OR5AU1, PFDN2, POU4F2, MARCHF8, HBZ, TOMM70, CFAP68, ARHGEF38, AP1M2, ERMAP, KRT28, UCHL1, B3GALT2, PRKN, MYL5, CPOX, SIGLEC7, CLDN8, GNG8, CASC3, FSCB, CNKSR2, DNASE1, TMPRSS5, RPL36A, ANAPC5, TOP3A, SPNS2, KCNT1, ZDHHC11, ASAP2, BMP2, IGF1, PCDHGA1, CDS1, ADAP2, RGS21, RSPH14, OR4K14, TRIM63, SENP7, TTN, UNC13C, FGF11, HMSD, FPGS, PFKFB4, RPS6KA4, KLHL25, CCDC148, NIN, PROK1, NR1D1, NPTX1, GPN1, COX8A, ACOT8, PPBP, LNPEP, RMDN1, SLC25A24, TRIM49C, TMT1A, DOT1L, OR10AD1, VPREB1, RPS17, GLDN, NLN, MTREX, CD27, HTR4, NIPAL2, OLIG3, ANKEF1, ZNF207, RNF175, GPANK1, CHD6, EEF1AKMT1, PLA2G2A, EHHADH, ZNF394, HGF, TBC1D12, CYP46A1, TRIM59, DNAJB11, TLR1, CD2, STX1A, TTC5, DCUN1D3, PLRG1, NCF1, UBE3A, LRCH1, BNC2, INHBB, RBM42, NOX4, CDK3, RASGRF1, ZNF438, SLCO1C1, SPTLC2, NPTN, ACP3, SLC38A1, ACAT1, GNG2, LGI1, TEX14, MED22, ZC2HC1B, ADAMTS13, ZC2HC1C, RPS2, LTBP3, FAM221A, CASP2, SPACA7, CPN2, LILRB1, CHURC1, AQP5, RAB3GAP1, TSG101, REG4, GPR87, TADA3, ZNF148, NCOR1, TRPM4, CHMP7, MYH6, TSPOAP1, NUDT3, TCEA1, IFIH1, RRN3, MUC4, CHRM2, TAF12, TIFAB, PPP5C, GLRA2, SERPINB5, PHAF1, TNC, CHSY3, NUDT15, FBXO15, HES5, SEC13, ZSCAN30, KIAA1755, GTF3C2, FBN1, CARS2, CACNG3, PLGLB2, CLEC12B, FMC1-LUC7L2, EPS15L1, PAPPA2, ORM2, KLC1, NARS2, CD8B, BTNL8, KLHDC1, RASA3, PTPN6, DCAF7, PSMA6, YBEY, TANGO2, ZNF302, WDR72, HCN1, RASEF, BRDT, GXYLT1, IL33R, TMEM45B, CDH1, SHROOM2, ARMCX2, GRIN2D, TBCK, IGSF6, CMTM6, ARF6, SDK2, CYB561D2, NLRP12, ADNP, RBM19, VCAM1, JARID2, DDHD2, SOS2, GK, CORT, COG8, LRRC49, A1BG, PROS1, TBC1D24, NFU1, SLC6A7, MCOLN3, MARCHF5, OR9A4, ALDH3A2, GAREM1, DOCK3, SEC61B, KLHDC9, TFAP2E, ATP5F1B, HPCAL4, TMTC1, INTS13, GPC4, HS3ST2, PADI3, GNPDA1, ZDHHC1, LDHAL6A, OTOG, SUPT20HL1, APOL4, SEMA3D, NFX1, ENTPD1, RNF17, HHLA2, ING5, C18orf54, DPPA2, HLA-C, ARTN, PTGFRN, OTULINL, SRGAP1, SLC4A5, ZSCAN5B, CBFA2T3, CD1B, DNHD1, GNB1, FABP6, DSP, RBM18, CFAP206, NPVF, ADAMTS16, STK32B, SYBU, NDRG1, CDPF1, NQO1, CDHR2, LGALS14, IL19, LILRA5, FLRT1, HSBP1, CIMIP6, USP13, AANAT, MOSPD2, NOL6, ZNF91, SPATA9, MILR1, TFAP4, LMO2, TUBD1, SLC12A6, MYO1B, P3H1, CETN1, CHI3L1, RGS22, TCF12, PSCA, AADACL2, ATRNL1, ISL1, PGPEP1, SLC22A31, ARHGAP18, DUSP6, PSMD10, CYP4F22, REXO2, PRKDC, FURIN, TDRD7, SNX30, DNASE1L2, KIF2B, GABBR1, OPN1LW, ARHGAP35, CD1C, CCDC186, VPS28, KCNK17, USP17L10, MRPL14, ZNF555, CHCT1, TEX2, SGCD, MRPL23, CTNND1, ZNF33A, STK32C, MAPKBP1, NUP210L, LRRC10B, PCCA, LRRC3, SLC38A7, KIF18A, MAP4K3, NR1I3, ADH5, ADAM33, CHD9, HCN4, ARL6, PEDS1, ZNF41, NFKBIA, TXNDC16, OR52E8, SLC6A2, SRSF9, TRIM13, HOMER2, ATG4B, PES1, CHMP1B, VMP1, KRTAP26-1, RBP4, SUSD3, DAB2IP, SMAGP, FZD1, CCM2, BTG3, CTAGE4, STARD5, ATG14, PLCB4, PML, KRT33A, DNAJC19, ZBTB43, OR5AC2, ATP6V0E1, CYP27C1, SEC24B, SCGB2A2, EIF1B, PPIA, ATP1B3, IBSP, SLC18A3, IFNB1, PHLPP1, CASP10, GHSR, OR8H3, GDF11, ARF5, SPATA7, RABAC1, FOXP4, RAB13, FAM241B, PADI4, CLDN2, FRRS1, RNF11, PCDHGB5, TACC1, PAOX, IQGAP1, OR7A10, GAL3ST1, THYN1, PTTG2, AFDN, RPA2, LYPD1, TMEM209, ZNF268, BAX, ZNF529, SDF2, FSAF1, CLINT1, C2CD4C, GLDC, NFKB1, PAQR7, SP110, PRSS16, HNRNPCL1, LINS1, TAF13, ANKRD12, CXCL16, ARPC1A, IQSEC2, PACSIN1, OCIAD1, KCNN4, PBOV1, PFKP, DPH7, RBMXL1, HHIP, MTRES1, ZFYVE1, NXPH2, FBXW4, PTPRK, ZDHHC6, PHF3, STAG2, RTL4, PPFIA1, GET4, VPS54, KCTD13, SYT6, PCDHB5, STRA6, ACOXL, LEAP2, KIF16B, SNX13, POLQ, CBLN1, TAL2, GALNT18, CRYGD, SEC23IP, ZDHHC13, ZNF155, EIF2AK4, HELB, GPR156, DDHD1, MYO16, SEC24D, GDE1, ADIPOQ, GJA8, TPP2, NTN4, MRPL37, PPP2R5A, RIC8A, SFRP1, SELENOW, POFUT3, MRGPRF, NDUFB6, IQUB, HEPHL1, IQCF2, USP6NL, PLEK2, TNFRSF10B, SAP130, MRPL46, TP73, GUCA1B, RTL10, FAAH, NXPE4, PIH1D2, OR2A5, MAGT1, CD96, WDR54, SSBP3, RNF130, GTF2A1L, RETREG3, MORN3, ZYG11B, NPY5R, MERTK, ZNF235, GNB2, CRIP1, BORCS5, YEATS4, TESK1, EPS8L3, OR1D5, ZNF37A, TMC7, BTG4, ACTR10, ENOX1, EIF4A2, DERL2, THAP9, ZFP69, RNF139, NEK3, DNAJA3, LYG2, SEBOX, MARCKSL1, DUSP16, TMEM65, RTL3, RAB34, PRRX2, TNP2, MTNR1A, CNPY1, MIS18A, PRSS58, FOXJ1, UBQLN2, BMAL1, PSME3IP1, AP3S1, MS4A2, DDX39A, MRTFB, CCDC15, SLC6A11, PPIL1, CD80, LILRB4, TRPC5OS, CLEC7A, PLEKHH1, FGD4, CCR8, CSNK2A3, AKAP14, DNAAF19, CXCL17, TMOD3, ACTG1, QPCT, PTGES3, SHISAL1, STKLD1, OR5D14, POLE4, ACVR1C, MAN1B1, TOMM40, GORAB, NSUN6, PNLIPRP1, SIGLEC6, EFEMP1, ZNF319, CBX6, PALM2AKAP2, KRT10, ELOVL5, TARS2, NEK6, NDUFAF5, ABCE1, KDM6B, RAB3C, ARL3, POLA2, OLFML2A, EMP3, TRPC5, TFB1M, RAB19, EIF5A, USP42, CIP2A, FCN3, PI4K2B, PITHD1, GPX8, SLC25A20, NCAPG, DPY19L1, ZFPM2, ADA2, MYH7B, EIF4EBP2, SLFNL1, SCNN1G, ADAMTS5, TRHDE, SLC3A2, MFSD6, TAFA4, MRPS17, ACACA, DZIP1L, H4C3, CLRN2, LRP6, EML1, OR2J3, LPAR3, ATAD2B, RBP7, C17orf100, ACP1, TRPM1, IGFBP1, PPP4R3B, ZCWPW1, SMCHD1, PIPOX, DHX57, CNEP1R1, SLC25A52, ISM1, DUSP12, SLC6A14, VEGFA, PRKCI, CORO2B, SLC6A20, BRD8, HAVCR1, OS9, RASGEF1C, ZC3H14, KRT39, TMEM238, SPRY2, ZNF614, ZDHHC17, LIME1, FCRL5, CFAP20DC, DCAF11, ZNF446, SLC39A2, SIX1, REG1A, GPX3, SCAP, DTHD1, CD300LF, KLRG2, RAB37, LGALS8, PAQR5, GLG1, ZC3H12C, CALML6, MGAT4C, SERPINE3, GRK3, RNF213, SLC9C2, ATP6V1E2, LYPLA2, ARHGAP5, SRSF8, PPFIA4, SPINK8, ZFAT, TMEM101, RNF170, SLC28A2, CCDC70, NPRL3, HCAR3, TMCO1, CGAS, TPD52L2, COPS8, FEM1A, RAB8A, RASA4, NDUFA3, RIPOR1, FLI1, IL18BP, NCMAP, HGS, CLEC3A, DND1, STX8, SNX29, LRRC73, THAP5, HSD17B12, ENPP4, COQ10B, OR2T35, PCNA, TNFRSF13B, WDFY2, UGT2B28, ANKRD39, ALKBH8, NUP50, BDH2, SRRD, NAT2, RAB6A, CREB3L4, TAC1, CDH3, ERMN, CNTN1, PPP1R12B, EML5, GABRQ, CC2D2B, ANKRD45, NKAPD1, C6orf15, KDELR2, MKRN1, OR4D10, KRT23, ARF1, CXorf66, ZNF562, KBTBD13, CWC27, TIAM1, CD79A, DYM, EAF1, FBXL5, SERPINE2, ZNF354A, DCAF12, NAV1, SH3GLB1, SLC37A2, CHST5, OR2B2, PIGG, LYZL4, PRRT4, KIFBP, AIF1, UQCRHL, CAVIN1, HMGXB4, NCBP1, LRRC8C, LRRC19, C14orf39, SNAP47, ATP1B1, CABYR, SLC8A2, SIRT4, MTF1, ZCCHC14, PPP3R1, MUC21, NAF1, ERVFRD-1, PRRG1, USP27X, GBP6, CEP43, PAX4, PRMT2, COX11, INSIG1, STX11, SLC27A2, NGLY1, SNAI3, NOPCHAP1, CHRNA10, C11orf16, OR11H1, DHRS11, DCTD, ATP6V1B2, TXLNG, STK32A, UGGT1, CALM1, NEFH, DHRSX, FAM174B, UNC5CL, CEBPB, ZNF823, MGAT5B, FIBIN, POLR1A, PM20D2, MOXD1, CMPK1, TM2D3, SIPA1L1, FGFBP1, PKD1L1, SYNM, STARD3NL, MBTPS2, COL6A5, UBR2, IBA57, ANXA2, GRIK2, FCGR2A, SH2B3, KIR2DL1, ZNF549, LAX1, RNF7, PDK2, BICD1, RFNG, OLR1, ANXA11, PPIH, OPA3, PAPOLA, PAGR1, KRT72, TMEM184C, TXNRD3, TFEB, OR51B4, PGM5, SYNPR, PAQR4, POFUT2, OR51G1, DECR1, ZNF616, NUP205, RNFT1, SCCPDH, MTO1, TAX1BP1, METTL4, ARHGAP23, SLC9A6, RILPL1, PLA2G4B, CLBA1, FBXL15, PCDHB9, HIGD2A, SMIM19, ATAD1, SECISBP2, RBM34, SAMD11, DGKA, ANKRD52, MROH9, WIF1, RHOF, MYDGF, MOK, MROH2B, KCTD6, TTK, TUBGCP3, RASL10B, TOR1AIP2, ANKRD54, RPL36A-HNRNPH2, KPNA5, ACSM2A, CSF2RA, BLMH, TNIP2, RBM5, IRF2, UMODL1, MAB21L1, SMAD1, IFT54, SPG21, ROBO3, CLASP2, PDHB, HERC1, TNPO3, ZNF841, SCRN3, MRPS14, ALPI, DDX31, BCL2A1, STAU1, KCNJ6, TUFT1, SPATA31D1, PPP2R2C, SRSF4, SEC22C, CRIP2, CYTL1, BATF, CYP26B1, BANK1, DUSP15, CHIC2, CDH24, CREG1, CTDP1, ABHD3, EIF4EBP3, CHD8, ANP32D, FAM3A, KCNIP1, WDR17, ISG20, LINGO4, SLC5A9, FERMT1, ADAM28, SPMIP6, KIAA0753, IKZF3, LRRN1, GPT, OR2Z1, RBPMS, CDHR3, SLC4A4, ZNF703, C6orf62, PDE3A, LGI4, FEM1B, SPRYD4, CTSV, B4GALT4, ARHGAP19, KRTAP15-1, GINS2, OR6B3, C5AR2, CRIP3, MAN2B1, RAB6B, NECAB3, OR5B2, THEMIS, C1orf56, DFFB, PPP1R16A, LAS1L, GIP, GALT, PCDHB1, SMC6, MLEC, CENPU, HAUS5, RNF148, CCT7, ACAD9, ENSA, TRMT61A, TSC2, GPR160, ARIH1, AKR1D1, OLFM3, SHISA5, DOP1A, MMD2, ZNF780B, ZFX, RPA4, NUTM1, CAMK2B, C17orf58, UBXN2B, CREB5, PARD6A, C8orf44-SGK3, ZNF350, KRTAP20-2, TOGARAM2, YAP1, COA5, KLK7, COPS2, HIPK4, MXRA7, MCAT, DCDC2B, CFAP299, LRRC42, SLC35D1, TACR3, PGK2, HAUS8, PROC, XKR9, MYO5A, OVCH1, ATP9B, SELENOI, LXN, WLS, KARS1, SBK1, RFT1, MYCT1, SLC2A9, CMAS, NOG, IAPP, KCNK6, ERBB4, SRR, MYOF, RNF122, RPGR, CASP4, TMIGD2, TRIAP1, BBS2, RAB42, TMEM254, KCNK9, ERGIC2, DPP8, TAAR9, ANK3, CDC34, MTBP, CSGALNACT2, DNAJC7, ZNF780A, NHLRC3, UPP1, CYB5R1, BLOC1S2, TLK1, SLC25A14, PCDHB4, NEUROG2, NUB1, RAB44, SCGB1D2, ANKRD24, PMS1, TSPYL4, VWC2, ITGA2B, MXD4, MPP7, DHX35, CYP2C9, EDA2R, SCG5, NFIC, FAM227B, ACADSB, ZNF225, AMN1, DEFA6, NCOA5, CMTM7, ILDR2, RAD1, SNX21, WDR35, MCTP1, DDX21, NOL4, SAXO1, STRIP1, C1orf74, PRPF3, MCEMP1, KIAA0408, TLN2, ZFP36L2, PTPA, OR6X1, CD302, ADRM1, KIAA1586, SEL1L, REG3G, NCR1, TRIM67, ANKRD33, FGD2, ZNF99, OR2AG1, RGS17, APCDD1L, WARS1, KCNH4, MYL6, POC1B, MTMR10, CCL1, PIAS2, GLRA1, PHAX, OOSP2, LY86, CCHCR1, DUS1L, CEBPZ, TRIM64B, TTC32, SLC1A2, C3AR1, TRAT1, CRB3, GRIA4, OBSCN, ZNF135, CLEC10A, OR2M3, IAH1, TMPRSS11D, ADAM21, ORMDL1, DCDC1, STXBP1, CHRNG, FAM43B, NUDT2, RPL3, AUH, ABCC8, STMP1, OMG, ATP5PO, RTP1, EID3, OR6Y1, SUPT7L, REG3A, GPR21, KDM5A, RNASE1, EBAG9, SCARB2, NTNG1, MYOM1, BTG2, SCN10A, SULT1E1, TRIP13, PASD1, MAP1A, METTL5, CARS1, EMILIN3, HK2, OR9K2, RAB15, SLC38A2, GTF2A1, NUDT5, HACL1, PRAG1, B4GALT3, HSPBP1, PAH, ASPNAT, PLEKHO1, OR8K5, TP53AIP1, SNX19, PDCD7, KRT24, G3BP2, RUFY1, SCGB1A1, NCR3LG1, CNTLN, LOX, ZNF831, PRUNE2, CCDC33, KRT79, PARP12, APP, SCFD2, MFSD11, MRGPRG, BMF, THEM4, ZBTB40, CLEC4D, FAM228A, ETV3, XDH, EFHC1, MASP1, ATG5, PKHD1L1, ARMC8, GMCL1, SSTR3, GKAP1, ZNF615, L3HYPDH, SLC2A6, AKR1C3, ZNF253, PFAS
Column: MOL2-15-487-s002.xlsx-ST3-Unnamed_1

Genes (76): MTTP, ZNF703, SSBP3, PPCDC, SLC25A14, SLC60A1, COA5, RCE1, UBE3A, KDM5B, PCNA, CGAS, MAN1B1, ACAD8, KDM6B, ZNF608, DIABLO, GSPT2, ADGRL2, SLC35D1, BATF, ZNF626, TRAPPC8, GNG8, NUB1, CDX1, SRGAP1, ANAPC5, HAUS8, ARHGAP5, KIAA0408, NUP43, CNBD2, FSAF1, THEM4, PI4K2B, MDM4, SEC23IP, CTAGE4, GUCA1B, NUP50, PRKAB1, ACTR10, PMS1, ATP1B3, RBPMS, ATP5F1B, BHMT, IQCF2, YEATS4, TUBGCP3, ACTG1, VPS29, MYOF, CNTN1, TUBG1, UBE2J2, DNAJC16, NEK7, ELOVL5, DCDC2B, CTDP1, PSMA6, COMMD2, C18orf54, ARF6, POLQ, SMCHD1, LINS1, ADAMTS5, TSLIG3A, PALMD, ANKRD33, RNF130, PSMB6, OR8H3
Column: MOL2-15-487-s002.xlsx-ST4-Supplementary_Table_4_The_MAGeck-VISPR_and_EdgR_analysis_showed_a_subset_of_81_genes

Genes (11): ACAD8, NUB1, MDM4, THEM4, ATP1B3, DIABLO, ADAMTS5, CGAS, KDM6B, DNAJC16, TRAPPC8
Column: MOL2-15-487-s002.xlsx-ST5-Unnamed_1

Paper: PMC7858278
